Paper: PMC9441400
Gene lists read by software from the paper's tables and supplementary files (Rummagene). Names were converted to human gene symbols, whatever the organism studied; row order is not kept.

Column: JO2022-3588117.nxml--Gene
Caption: mRNA expression levels in UCEC tissues were compared to those in paracancerous tissue controls. **Table 1**  Primer pairs for the target genesASPMBUB1CENPFMAD2L1NCAPGSGO2TOP2AGAPDH
Genes (8): ASPM, BUB1, CENPF, GAPDH, MAD2L1, NCAPG, SGO2, TOP2A

Column: 3588117.f1.docx-0-Gene_symbol
Caption: Table S1: DNA damage-related genes  Click here for additional data file
Genes (39): ALKBH3, APEX2, ATRIP, BIVM-ERCC5, BRCA2, BRIP1, CCNL1, CHEK1, CHEK2, DDB1, EME1, ENDOV, ERCC5, ERCC8, FANCA, FANCG, LIG1, MED1, MLH1, NUDT1, PARP4, POLA2, POLG, POLQ, PRKDC, PRPF19, RAD17, RAD18, RAD23A, RAD54L, RDM1, RECQL, RFC5, RMI2, RNASEH2B, RPA3, UBE2N, XPA, XRCC1

Column: 3588117.f1.docx-0-Gene_symbol_1
Caption: Table S1: DNA damage-related genes  Click here for additional data file
Genes (38): ALKBH2, APEX1, APLF, APTX, ATR, CHAF1A, CLK2, CUL4B, DCLRE1A, DUT, FANCD2, FANCM, GTF2H1, GTF2H5, HUS1, LIG3, MGMT, MLH3, MSH5, MUTYH, NBN, NHEJ1, NTHL1, PARP3, PMS2, POLD3, RAD51, RAD51D, RBX1, SHPRH, SPRTN, SSBP1, TDP1, TP53BP1, UBE2B, WRN, XAB2, XPC

Column: 3588117.f1.docx-0-Gene_symbol_2
Caption: Table S1: DNA damage-related genes  Click here for additional data file
Genes (39): BLM, CENPX, DCLRE1C, ECD, EME2, EXO1, FANCF, FANCI, MCM6, MCM7, MSH4, NEIL1, NEIL3, PER1, POLA1, POLD1, POLD2, POLL, PRIM1, RAD51C, RAD52, RAD54B, RECQL4, RECQL5, REV1, RFC4, RIF1, RNF4, RNF8, RPA2, SMUG1, TDG, TDP2, TELO2, TOP3A, TOP3B, TREX2, UBE2A, WDR48

Column: 3588117.f1.docx-0-Gene_symbol_3
Caption: Table S1: DNA damage-related genes  Click here for additional data file
Genes (39): ATM, CENPS, CUL4A, DCLRE1B, DDB2, DMC1, ERCC2, ERCC4, FAH, FANCL, GTF2H3, GTF2H4, HELQ, MCM2, MCM3, MCM4, MCM5, MDC1, MMS19, MSH2, PALB2, PARP1, PCNA, PNKP, POLB, POLH, POLI, POLK, POLM, PRIM2, RFC2, RMI1, RNF168, SEM1, SLX4, TP53, UNG, USP1, XRCC3

Column: 3588117.f1.docx-0-Gene_symbol_4
Caption: Table S1: DNA damage-related genes  Click here for additional data file
Genes (38): BACH1, CDK7, DNA2, ERCC3, ERCC6, FAN1, FANCB, FEN1, GEN1, H2AX, HES1, HLTF, HMGB1, JUNB, LIG4, MAD2L2, MBD4, MPG, MRE11, MUS81, OGG1, POLD4, POLE, POLE2, POLE4, POLN, RAD1, RAD50, RBBP8, RFC1, RFC3, RNASEH2A, RPA1, SLX1B, TREX1, XRCC2, XRCC5, XRCC6

Column: 3588117.f1.docx-0-Gene_symbol_5
Caption: Table S1: DNA damage-related genes  Click here for additional data file
Genes (38): BRCA1, CCNH, CETN2, DNTT, ERCC1, FAAP100, FAAP20, FAAP24, FANCC, FANCE, GTF2H2, GTF2H2C, HAP1, MNAT1, MSH3, MSH6, NEIL2, PARP2, PMS1, POLE3, RAD23B, RAD51B, RAD9A, REV3L, RNASEH1, RNASEH2C, RNH1, RPA4, RRM2B, SETMAR, SLX1A, SPO11, SYCP3, TOPBP1, UBE2T, UBE2V2, UVSSA, XRCC4
